Paper: PMC10524402
Gene lists read by software from the paper's tables and supplementary files (Rummagene). Names were converted to human gene symbols, whatever the organism studied; row order is not kept.

Column: NIHMS1904758-supplement-supinfo3.xlsx-Table_S4-Unnamed_6; NIHMS1904758-supplement-supinfo3.xlsx-Table_S6-Unnamed_6
Genes (6): DMD ESX1 H2BW1 H2BW2 SLC25A53 TMSB15B
